Paper: PMC4676870 (part 3 of 3)
Gene lists read by software from the paper's tables and supplementary files (Rummagene). Names were converted to human gene symbols, whatever the organism studied; row order is not kept.

Column: 12864_2015_2259_MOESM3_ESM.xlsx-Additional_file_3-Unnamed_6
Genes (864): CD34 ZNF839 ITGB2 ERBB2 AMZ2 GALNT1 LGALS1 AAR2 DDX42 UBAC2 XPO7 FKBP4 KMT2E NRROS ACP6 HSPH1 BLOC1S2 AK3 YWHAH ARK2N SCCPDH NCF2 TUBB4B ISCA1 ST7L ABHD13 RXYLT1 PIK3R1 MPI GHRHR ANGEL2 BMP4 UBE2G1 SS18L2 MEF2C HBS1L SYNJ2BP BAG2 BBOF1 GSTZ1 SLC2A3 POLR3E HCST LRRTM3 THBS2 VAMP4 CDIP1 EZH1 ZFP62 CDK5RAP1 AKAP9 SRF WAC KIAA1671 BRIX1 MMAB KATNAL1 BECN1 TKFC CCM2 CCAR1 ARL6IP5 COIL CLIC5 CERCAM PPM1L ERAP2 AQP11 HSD17B4 ADAMTS8 AZIN1 TCF4 DUSP26 PINX1 FBXO28 SORBS1 OVOL1 TYROBP SEC13 ALDH2 RFLNB NDUFAF6 MRPL13 PPP3CA PURG KCNE3 EFHD1 SLC60A2 DMRTA2 JMJD6 SLC16A8 SERPINE2 DERL1 KRT10 PIK3CG SNAPC1 RFC3 HOXD1 ENTREP2 CREBRF RBM6 TBC1D32 CIZ1 EPHX3 DGKE RBFOX2 NANS MAK16 TNFRSF21 KIT BTBD9 MEF2A BIVM ITM2C NQO1 ITGA2 RHOH FN1 CCL25 RPS25 SLC43A2 INTS9 ADAMTSL3 CLU KIF1C TACC2 METTL21A FOLR1 TXNL4A HTRA1 GOPC FAM13B STRN FAM174B ITGA4 ECI2 PARP1 UBE3A HSF2BP YWHAQ EHD1 SUCLG2 GALM OBSL1 ADHFE1 KLF3 VCAM1 HSPD1 ANXA8 EMC3 RGS10 ZEB1 CFI CCND2 SLCO2B1 EDEM2 HSF2 TRMO PALLD CSTF2T NCOA2 PIP4K2A UNC50 SAMD4A AAK1 MRPL35 GNG10 GPD1 OPTN SARNP B4GALT1 ZNF212 CNOT8 AIF1 NCAM1 MSRA RICTOR PRCP CPSF6 JAK3 ANTXR2 PPP2CB FASTKD1 MYH10 ZNF541 SRSF2 GOLIM4 TGFB1 PCIF1 CALM1 ZNF250 TACC3 LNPEP DRC1 LSM6 SPCS3 NOP2 CXCL14 TRIM32 MMP16 RCOR1 HSPA2 FGL2 PUM2 TUBA4A WWP1 EHHADH SEMA3C DPH5 CFAP68 PAQR3 MYO1F TPM3 HOMER2 PROCR DDIT4L IDE PTPN21 GRSF1 SCARB2 MFAP5 NIBAN1 HMBOX1 LTA4H PCK2 PRDX6 NDUFAF1 MAP4 ELP1 DNMT3A LAMTOR3 RAB32 HNRNPH3 FAM185A FOXO1 PSMA4 MACROH2A1 CAST PANX2 TBC1D5 SLC50A1 VCAN RMND5B NNMT STT3A CCDC90B TOP2A CD9 CLDN5 MAVS NSFL1C CS BLOC1S4 PDAP1 ANKRD42 DHRS7 COL4A1 DNPEP PRKAB2 LNX1 BAG3 NDUFC1 LAT2 MPND DIS3 CASP9 EIF4EBP2 NTAQ1 FBLIM1 NECTIN3 IGFBP1 THAP5 SEMA5A FMO1 KCTD12 MMACHC SLC16A1 ADSL HEXB SLC13A4 MPC2 CD86 NISCH WDR91 UBTD1 TINF2 PTEN ADPRHL1 SDS FBN1 SNTB1 GZMB RNF144B GPRC5B ORC4 PADI2 CA4 MAPK1 SMUG1 SIRT2 CEP120 NTN4 ECD ATG7 ZNF629 SFXN4 KBTBD11 BZW2 ST6GALNAC2 PTCH1 TMEM126B PHKB A1BG ACTR10 NANOS1 PPP6R3 NUDT12 B4GALT3 MTUS2 RAB3GAP1 WIPI1 ADAMTS15 SAMHD1 FAM217B DTD1 NNAT HRH1 PSMB4 CYTH1 C1QC ETF1 PLPBP MARVELD1 CKAP4 DBNDD2 CCNG2 CD14 BAIAP2 MUC16 CYP21A2 DNAJA1 PTGFRN CEBPB IGF2BP2 KIAA1143 MARCHF7 HABP4 SNRNP48 CHRNB1 ELP2 CTNNA3 OXNAD1 DCN INPP4B RPP25L S100A11 JPH3 MICU3 NAA20 ATP2B1 PPP2R2A SELENOP TENT5C SGK1 KLHDC2 PTPN3 FOXO3 IL10RA BRK1 TOR3A MAPRE3 LAMC1 MRC1 EEA1 MPEG1 FZD7 FBXO3 NCOR1 TTC28 TMEM106B AKAP8L SLC4A7 SH3BP5 TFRC FBXW2 C5AR1 ZNF382 FAM204A UCHL1 MGST2 RHOF ACKR3 DCHS1 CCDC93 AIMP1 ARPC2 EMC2 ARL4C MYBPHL LGALS3 DYNC1I2 DHX36 FNDC1 RFESD NR3C1 GUSB PDE4DIP ZKSCAN5 ETS1 TRAK1 PEX11A DUSP29 MINPP1 ARHGEF10L PAAF1 AKIRIN1 SPARCL1 EIF4G2 RPRD1A MTRF1 ATIC TSC22D2 RIC8A SETD3 OTULIN DAB2IP SYNCRIP EXOC1 GPD1L MCUB EIF4ENIF1 CRIM1 QNG1 TTF1 UBA2 DDX46 RPL35 ITM2B HECA DEPTOR LMBRD1 C15orf40 NCK2 RPS6KA1 RPL38 SAP18 WDFY1 YAP1 RPL14 ZNF582 IFI30 AGBL1 EMILIN1 MITF TRIM24 LAPTM5 CD68 OXCT1 SGMS1 ALDH3A2 RPS12 ACP1 PTPRJ TPR PAPOLB CLP1 LCLAT1 GEMIN5 GRK5 POLR2G TGFBRAP1 AMIGO2 COX19 ATP6V1C1 PRKRA HSP90AA1 SETMAR PWP1 FRMD8 CAMK1D NUDT15 CPB2 UBE2D4 PIK3C3 POP5 MAP2K1 UBE4B TMEM143 ALDH4A1 DST LRRC4 SIK3 BOLA3 NEXN ABLIM3 TMED1 B4GALT5 IFNGR1 MPHOSPH9 IL18 ITGB3 MOB3C PPP2R5A LMTK2 TJP2 PMM2 PSME4 ZFAND5 S100A16 NLE1 PPP1CB MORC2 DYNLL1 OLFM1 CDKL3 MINDY3 INSM1 KAT6B SPINDOC DOK1 PDGFD NARS2 CCDC141 CTBP2 SMIM19 COL8A1 TMSB10 CYRIA CPEB4 PRDM4 KCMF1 ACYP1 COXFA4 CASP10 PCCB ME1 CCDC71L FAM162A FADD PHF2 MRPS27 SLC7A10 UBE2T CSNK1E BTBD10 UBE2C DMXL1 SH3BGRL2 G3BP1 ATL2 SPP1 MARCHF5 LYN TLR1 THY1 IDH3B IVD RELA RAD1 MARCKS MLLT11 ZBTB16 CD48 RUBCN RAPH1 UROD CYTH4 VSIR PRSS12 PARD3 MCM4 SRD5A3 CNOT3 CDK13 E2F3 GCK ELL3 PLXNA2 ITSN2 FASTKD3 IL17RC BRD8 F2R RGS5 AGBL3 QKI PVALB USP30 TNIP1 WHAMM ARRB2 MUL1 USP7 NAA50 VGLL2 ABCC8 PSMC2 GRHPR SMIM14 BTBD16 SLC35B4 WDR36 ZNF45 FNTB TMX3 MSRB2 TYW3 GP1BB SBNO1 NSD3 KCNK13 CADM1 CFAP298 PALMD CLN5 TAX1BP1 C19orf38 ECHS1 MED19 ARID2 PCYOX1 BNIP1 CCDC175 ADNP ICAM1 PHLPP1 UTP18 RRM2B NARF PRKD1 SYNC RGMA MAN2A2 HEYL KCTD9 NUDT2 RIOK1 BTRC TTC4 MICU1 PM20D1 TENT2 BCAT1 LUC7L3 UBP1 ZBTB4 ZFP1 MYBPH RASSF2 MAP3K12 ZNF655 GLO1 EIF4E3 IGIP U2SURP CUL1 PANX1 KTI12 SCYL1 SLAIN2 METTL8 SYNGR1 UBQLN1 LMO4 P4HA1 SERGEF SETD9 HSF1 ANAPC13 NT5C2 PTRH2 YPEL1 PDE6A MED13L PLN PSEN1 TGM1 NABP1 DYNLL2 ENPP1 ZNF189 C1QA COX15 ARL2BP NT5E RNF217 FKBP11 AKAP12 BACH1 DLG5 RBMS1 VDR TRPM7 MAP2K7 METTL5 CILP TSPAN9 STAC SUN2 HOXA4 FBXO7 DICER1 PIGY OLA1 ZNF398 SMOX TRNT1 MRPL16 ARHGAP30 GNA12 HTRA3 GLE1 SPPL2A SELENOT ARHGAP20 SAR1B H3-4 FTL ARRDC2 DNAJC30 RND3 VGLL4 PAMR1 ARL6IP6 TBC1D7 TANC2 SDCBP DUS2 AS3MT TLK1 POMT1 TEX2 SUCLG1 CREB3 MEST COPB2 PSAP ZNF622 H1-10 ERAP1 RNF6 RUFY3 SSH2 WTAP EIF4EBP3 LUC7L FCER1G ASXL2 RNF32 TTC32 TTC14 CDC42BPA ZIC4 ANK2 IGF1R CREBBP CTSS LETM1 B2M DDOST RAB14 KIRREL3 CD2BP2 PPP1R3B LMF1 PLEKHA8 PAPOLA POP4 GLRX5 MEDAG HSPE1 ABI3BP CALCR ALDH5A1 CD302 NUDCD2 KCNS1 BTC NME6 FBP2 ADA SCAF11 FAM151B BRD4 ITGA6 ACVR1B KIF1B KLF9 MBNL1 CTSW CDC14A ESRRG NIT1 TUSC3 CENPB BTG1 IBA57 SVIL PRKG1 FERRY3 MVK NMT1 GPATCH2L GHR FARS2 ZXDC NEK6 CNN2 ZFP69B CYP51A1 LY96 CHD5 TAF1B MGP GSKIP RHOA FAM174C GLRX3 CHCHD3 CA3 ANGPTL1 PLAC8L1 RNF170 RETREG1 CSE1L BABAM2 PTPN11 MTARC2 MMAA AMOTL1 YPEL5 NOP14 GPR37L1 PSMC1 MTHFR PPP1R3G ZNF148 USP38 RAB3A FAS SEC24D PHYKPL PLEKHA3 MRPL9 TXLNB EDNRB EIF3I GUCY1A1 ADCK5 RASGEF1B RIPK2 BCAR1 ACADSB KCNA5 CD300C ADGRL2 ARL6IP4 IPO9 ZFHX3 TXNIP EFR3A VAV2 SNX17 CST3

Column: 12864_2015_2259_MOESM3_ESM.xlsx-Additional_file_3-Unnamed_7
Genes (605): CFAP68 ANKRD42 ARL2BP SPCS3 TUSC3 WAC ST7L CLP1 AAK1 ALDH5A1 BABAM2 ANGPTL1 EHD1 MICU3 PAMR1 GPATCH2L CDC14A NME6 RBM6 CCDC141 CCNG2 POLR2G RPRD1A LUC7L3 PHLPP1 SLC16A8 CCAR1 MRPL35 MSRA COL4A1 LUC7L SMOX DUSP29 MSRB2 COX15 ZNF629 ELL3 RNF217 VSIR CSTF2T THAP5 LMTK2 MPC2 KCMF1 GRSF1 AS3MT TRIM24 CHD5 EPHX3 VAV2 GLO1 ADHFE1 POLR3E GRHPR SLC4A7 TTC32 OTULIN MYO1F UBE4B DRC1 IL17RC MARVELD1 C19orf38 PARP1 ETF1 RXYLT1 RNF6 PPP1R3G CTSS ENTREP2 FAM217B NT5E TMEM143 RGS10 TENT2 U2SURP CNOT8 SLC7A10 CTNNA3 RCOR1 BCAR1 ZNF398 SIK3 NDUFAF1 ARRDC2 MLLT11 NABP1 SAMD4A CDC42BPA EMC3 PDE4DIP CUL1 ARK2N SLC60A2 GPR37L1 RNF144B OXNAD1 PLEKHA3 BRK1 ME1 TBC1D7 MGST2 E2F3 H1-10 FAM174B AMOTL1 GALNT1 SEMA3C EZH1 ABCC8 CFI HSF1 YPEL5 UBE2C XPO7 FAM204A B4GALT3 NAA20 RGMA UTP18 EMC2 EIF4EBP2 NCAM1 PLXNA2 TGFBRAP1 UBE2G1 TRNT1 CREB3 GLRX5 PRKAB2 ZFP62 NIBAN1 LAMTOR3 VAMP4 MRPS27 NT5C2 COIL LNX1 SVIL MAN2A2 NDUFC1 NRROS BECN1 CERCAM RASSF2 EIF4ENIF1 MARCKS MRPL9 MED19 PUM2 TUBA4A SMUG1 TGM1 HSF2 B4GALT5 SEC13 MMP16 BTBD10 FBXW2 KBTBD11 MRC1 KIF1C IGF2BP2 SRD5A3 DAB2IP NTN4 ZFP1 GPD1L YPEL1 TMED1 SYNC DNAJC30 PTPN21 ZNF212 DPH5 TENT5C ZFHX3 SMIM14 TUBB4B GOLIM4 SS18L2 MCUB CENPB TTC14 LMBRD1 SEC24D VGLL4 KLHDC2 NMT1 KMT2E FAM13B METTL21A PTPRJ SGK1 MCM4 RETREG1 EEA1 ABI3BP LSM6 GEMIN5 TJP2 WWP1 ARRB2 TMEM106B ITGA6 HOMER2 DUS2 TTF1 FARS2 NIT1 MARCHF7 LMF1 ADGRL2 SFXN4 COPB2 MAP3K12 AK3 AMZ2 ITSN2 ARHGEF10L NOP14 NUDT12 ERAP1 CCDC90B WTAP TACC3 SCYL1 TMEM126B ZFP69B ZNF382 ZNF541 FKBP11 KCTD9 DYNC1I2 ABLIM3 MBNL1 CCDC175 TANC2 BTRC ORC4 RAB14 STT3A NISCH MUC16 B4GALT1 KIAA1671 ARHGAP20 ZBTB4 SLCO2B1 PIP4K2A FRMD8 AKAP8L ADAMTSL3 SCAF11 PMM2 LYN COX19 PURG SNTB1 NDUFAF6 PDE6A GSTZ1 CDKL3 FASTKD1 UBA2 TRAK1 PPP2R5A CFAP298 UBE2D4 MED13L IFNGR1 RICTOR PRKRA TEX2 CTSW NAA50 ZEB1 KIRREL3 MINDY3 PANX1 JAK3 TMX3 EDEM2 ATL2 SUCLG1 PALLD HRH1 SETD3 PHYKPL CDK5RAP1 SIRT2 PROCR SAP18 NANOS1 ADAMTS8 PDGFD HBS1L KRT10 MEDAG NECTIN3 ZNF45 COL8A1 PRKD1 NARF PINX1 FAM162A BCAT1 AAR2 GLRX3 ZNF582 SLC50A1 TTC28 CD2BP2 FZD7 SYNCRIP PIK3CG ADPRHL1 PTPN11 SBNO1 RRM2B PLEKHA8 ANTXR2 BRD4 HSF2BP BLOC1S4 KAT6B MOB3C FASTKD3 FAM151B CYTH1 MAVS DIS3 TAF1B NUDT15 SLC35B4 MMAB PCYOX1 TXLNB EIF4E3 ESRRG BNIP1 DMRTA2 DEPTOR CREBBP CYRIA SH3BP5 MYBPHL IPO9 PRDM4 ACP6 HOXD1 SETMAR MYBPH GLE1 RAPH1 IDE NEXN GNA12 EHHADH AKAP12 CPEB4 ZNF622 RUFY3 SERGEF NUDCD2 SNAPC1 TRMO ZKSCAN5 DYNLL2 CADM1 POP5 BOLA3 EXOC1 SPINDOC MAP4 TBC1D32 LAPTM5 CASP9 TSC22D2 ASXL2 PANX2 PHKB BLOC1S2 SORBS1 STAC SPARCL1 MICU1 SEMA5A USP30 PAPOLB HTRA1 MPND TNIP1 YAP1 YWHAH METTL5 UBTD1 SUCLG2 KIF1B LRRC4 SMIM19 OBSL1 RFC3 PHF2 CTBP2 PEX11A BTBD16 FERRY3 CSNK1E MARCHF5 INPP4B BBOF1 ZNF655 DCHS1 MYH10 ARL6IP6 PPP1R3B MTARC2 QNG1 PCIF1 TBC1D5 HSPA2 PWP1 PAPOLA RFESD ANGEL2 FAM174C SETD9 ADAMTS15 ZIC4 PPP3CA PTCH1 NARS2 RPL38 RPS25 AMIGO2 SLAIN2 ACTR10 PDAP1 MMAA JMJD6 LETM1 SPPL2A MINPP1 CREBRF EFHD1 RNF170 PPP6R3 ALDH3A2 TXNL4A RNF32 ELP1 DUSP26 BAG3 DNMT3A SH3BGRL2 PVALB ERBB2 FBXO28 TYW3 ACKR3 HSP90AA1 TCF4 EMILIN1 GPRC5B ISCA1 BAIAP2 ST6GALNAC2 DDX42 UBP1 UBQLN1 A1BG METTL8 INTS9 LAMC1 FAM185A LAT2 MAP2K7 BACH1 BTC NSFL1C CCDC71L CNN2 MORC2 WDR36 TRPM7 H3-4 ARHGAP30 GNG10 FNDC1 SUN2 CDIP1 PAAF1 VGLL2 KTI12 SLC13A4 TAX1BP1 WHAMM ECD IGIP NSD3 CIZ1 TLK1 ZNF839 AGBL1 GCK PLPBP PLAC8L1 KATNAL1 SARNP MTUS2 RFLNB INSM1 CLN5 NLE1 THBS2 STRN ENPP1 PALMD OVOL1 DST WDFY1 RBFOX2 MVK HEYL PPM1L CRIM1 CEP120 GSKIP WDR91 GOPC HOXA4 ADCK5 SNX17 CPB2 MAPRE3 CD34 PRCP ERAP2 KIAA1143 ACADSB NCF2 OLFM1 ABHD13 HECA MUL1 BRD8 RPP25L CCM2 NTAQ1 KCTD12 EIF4G2 JPH3 DGKE AKIRIN1 C15orf40 UCHL1 ELP2 MPHOSPH9 UBE3A RIC8A UBAC2 UNC50 FBLIM1 RAB3GAP1 TOR3A DTD1 SLC43A2 PTRH2 DDX46 PARD3 FN1 PRSS12 ZNF189 DDIT4L AGBL3 CCDC93 HMBOX1 TPR CHRNB1 KCNS1 TTC4 PSME4 RBMS1 LRRTM3 SNRNP48 POP4 ZBTB16 PAQR3 AQP11 CLIC5 GRK5 POMT1 UBE2T ARID2 CDK13 CNOT3 ADA ANK2 SRF TINF2 ZNF250 RAD1 DMXL1 CKAP4

Column: 12864_2015_2259_MOESM3_ESM.xlsx-Additional_file_3-Unnamed_8
Genes (812): ASXL2 ITGA4 ARHGAP18 UTP18 LMO4 TTF1 PTCH1 FASTKD1 IL16 GLE1 METTL8 BZW2 FGL2 RAB32 SETD9 CALM1 DTNA AAR2 TACC3 CSTF2T JPH3 EZH1 EDEM2 SERGEF SFXN4 CHRNB1 CASP10 CCND2 GLIPR2 AGBL3 IGF2BP2 CD48 PPP2R5A NNMT TLK1 ENPP1 MPHOSPH9 PPP1R3G C1QC UBE2T FZD7 FTH1 DNAJC1 RETREG1 MAPRE3 RPL35 DCN ARL6IP5 FBXO3 NMNAT1 GLRX5 LGALS1 BLMH LUC7L RBMS1 XPO7 RRM2B CNOT8 OXNAD1 ALDH3A2 KCTD12 PAMR1 COX6B1 CA4 CAMK1D MSRB2 AMIGO2 HSPH1 CXCL14 MAP2K7 FASTKD3 FXYD6 THY1 ARHGAP30 SYNCRIP HS3ST3B1 MUL1 TPM3 KRAS SYNC ANTXR2 NT5C2 VCAM1 NUP50 CST3 CCDC175 FAS ATIC BTRC CPSF6 DICER1 C4BPA MARCHF7 RAD52 SRP19 PCYOX1 PMM2 NAA50 INTS9 NT5DC3 DDX18 ITGA2 MAST4 LNPEP UBE2C HSPA2 LAMTOR3 TMEM201 CFI LSM6 ZBTB4 OLA1 RXYLT1 MLLT11 COPB2 RPS6KA1 CRIM1 TTLL7 POLR2G PCM1 ST7L SLC43A2 NANOS1 BMP8B ECHDC1 EPHX3 ERBB2 CTBP2 FOLR1 RNF6 EHD1 SS18L2 RUFY3 FCER1G EIF4G2 DOK1 VHL MTHFR ADGRL2 BTBD10 RELA HEXB RFC3 TTC4 TUBB6 AMOTL1 BAG3 DYNC1I2 ZFP62 CCM2 GALNT1 DLG5 TGM1 UNC50 COIL STRN CD86 IFI30 PDE6A NUP54 ECI2 IGF1R SYNGR1 YWHAH PLEKHA8 UBE4B TSC22D2 HSF1 TSPAN9 CYTH4 NCK2 ETS1 DIPK1A KLF9 USP30 LPIN1 SCAF11 SNX17 KIT C5AR1 MYBPHL GZMB GOPC CPB2 CTSS ACYP1 MICU3 GALM SUCLG2 RFESD MGP A1BG MACROH2A1 TENT2 RAB14 CD14 CS RNF170 AIMP1 KMT2E FCGR2B H2BC5 PTGFRN CEP120 TLR1 NANS METTL21A RNF144B AFF1 FBN1 ADHFE1 KIAA1671 POP4 AK3 RNLS PRCP ZNF212 ZKSCAN5 STAC ARHGEF10L CALCR WTAP FBXO28 DDOST USP47 WAC ELP1 TOR3A BECN1 AKAP8L RICTOR SEMA5A PSMC1 GOLIM4 AIF1 E2F3 USP38 CCDC90B RPRD1A FMO1 DPH5 SBNO1 KIF1B USP7 HCST SLC50A1 PRKRA PUM2 TANC2 CYP51A1 ATP2B1 ZNF622 NCF2 ALDH2 BRIX1 CA3 ITGB3 POP5 EFHD1 LCLAT1 ZNF189 PILRA CNOT3 MCC AZIN1 DHRS7 CD2BP2 ACTB ATL2 SEC13 JAK3 TYROBP BCAR1 EIF3I CSE1L IFNGR1 MEPCE RAB3GAP1 DUS2 ATP1B3 LMTK2 TGFB1 PPP2R2A TIMP2 SERPINE2 PAQR3 TTC32 NDUFAF6 LAT2 ZFP1 RHOF RASSF2 HNRNPH3 CCDC93 CDC42BPA ADA SLC7A10 CLDN5 RPL38 PANX1 EIF4ENIF1 TKFC SPARCL1 PSMB4 ZNF839 SCYL1 MEF2A SUCLG1 NNAT PSAP RHOA NEK6 DNAJA1 CLIC5 AKAP12 KCNS1 FAM185A RAB3IP TMEM126B GTF2IRD2 TRIM24 PTEN VCAN GLO1 PDAP1 MVK HTRA3 AAK1 TEX2 ME1 UBP1 CDC14A VGLL4 CUL1 NIT1 OTULIN RNF217 ACP6 GCK ARRDC2 HBS1L SNTB1 BACH1 KAT6B ABCC8 STT3A SDCBP SPCS3 ARL2BP PSENEN ETF1 UBE2D4 B4GALT1 LETM1 IL10RA IBA57 UST PCCB PROCR LUC7L2 ANGPTL1 WWP1 KCNE3 MFAP5 PRSS12 BTBD9 MRPS27 DPF3 WASHC5 LY96 MGST2 FOXO3 PPP6R3 EIF4EBP2 TXNIP CSNK1E ELL3 COXFA4 FARS2 ACKR3 HECA TUBB4B SRSF2 BTAF1 NSFL1C SIK3 TTC28 KCNA5 B4GALT3 ICAM1 GPD1 EMC3 ATG7 CD300C PPP2CB KRT10 OPTN EIF4A1 TMX3 TAF1B PSME4 MRPL9 LUC7L3 TMED1 CHCHD3 NSD3 ZNF45 LMF1 YPEL2 NUDCD2 FAM217B MINDY3 CASP4 PDSS1 ZNF541 PWP1 ACTR10 SLA ACTR3 FNDC1 MINPP1 ARID2 TJP2 EMILIN1 ZNF398 NOP2 PHYKPL DIS3 OXCT1 EEA1 PARP1 CREBRF HEYL IDH3B COL8A1 GNA12 ATXN10 SNAPC1 JMJD6 NARS2 SGK1 TMEM41B SLC16A8 BLOC1S4 MYBPH GNG10 GSTZ1 RIOK1 EXOC4 FAM174B LRRC4 KCTD9 RASGEF1B POMT1 SLC13A4 SMUG1 MTRF1 FBP2 EXOC1 OBSL1 SYNJ2BP UBTD1 MSRA GUSB MMAB TMSB10 RPP25L CIZ1 PRDX6 RCOR1 EIF4E3 LTA4H SLC39A7 MPEG1 HSD17B4 RNF32 RPS25 KATNAL1 DDIT4L GFRA1 U2SURP ERAP1 CDK5RAP1 WIPI1 PGM1 ZNF382 CENPB HSPD1 OVOL1 PRDM4 RHOH WDR36 CD34 CD302 AGTPBP1 YWHAQ PIP4K2A PIK3C3 ITM2C TUBA4A ADAMTS8 DMXL1 CASP9 RAB3A TNIP1 SAP18 DCHS1 BTG1 ARPC2 GOSR2 MOB3C B4GALT5 HSF2 LIMS1 CYRIA PTPRJ NISCH KCNK13 RND3 GRHPR PLN CCAR1 YAP1 MRPL35 BBOF1 ALDH4A1 DDX46 SGMS1 IGIP MARCKS RAD1 MICU1 PTRH2 NCOA2 HMBOX1 PANX2 INSM1 CTSW TRPM7 ZNF16 GRK5 MRPL16 KBTBD11 GPD1L TMEM106B FRMD8 SLC60A2 SAMD4A RPL14 IL18 SUN2 F2R FBXO7 PLAC8L1 YPEL5 MEST MAVS PAPOLB CPEB4 FKBP4 LAPTM5 BAIAP2 GHRHR ARRB2 TCF4 GNAI2 ZFHX3 TCP11L2 GRSF1 SLAIN2 BAG2 MED19 ZNF582 DEPTOR NEXN SARNP DOK7 PPM1L GRPEL1 ACVR1B ITGB2 ARL6IP6 GRAMD1B PIK3R4 ITGA6 ZBTB16 PPP1CB TMEM143 NDUFC1 SNRNP48 BIVM MTG1 NUDT2 POLR3E C1QA DTD1 PCIF1 ITGA9 WDR91 ANAPC13 ORC4 PLEKHO2 CAPN3 MAP1A SAR1B VDR TENT5C ITM2B HOXA4 MAN2A2 QKI ZNF211 SETMAR RIC8A SPP1 KLF3 TUSC3 BNIP1 CREBBP PCTP ECHS1 CHD5 DUSP26 ZFP69B DYNLL1 VAV2 RPS12 ESRRG ARL6IP4 DGKE RGS5 H3C6 LMBRD1 RNASET2 P4HA1 TTC14 ZIC4 HOMER2 GUCY1A1 UBQLN1 NRROS PM20D1 TFRC TRIM32 CAST DNMT3A PBX1 TXLNB TGFBRAP1 HSPE1 NLE1 RBM6 ELP2 NCAM1 CCNG2 TBC1D32 PDGFD CCDC125 MMAA UBE3A SLC16A1 RGS10 KIF1C PALLD PTPN21 PIGB CREB3 AS3MT SELENOT NME6 NTRK2 FAM162A FNTB ANKRD42 ADCK5 HSF2BP NHLRC2 PAPOLA MMACHC SELENOP LRRTM3 SCCPDH INPP4B DUSP29 TACC2 RBFOX2 AMZ2 CNN2 MAPK1 TINF2 DCAF6 GLRX3 FTL DERL1 MCM4 CDKL3 ANXA8 GPR37L1 SLC4A7 PIK3CD ACADSB FBLIM1 EDNRB SH3BP5 ANGEL2 PSMA4 PEX11A PCK2 MAP3K12 GHR RMND5B CILP RGMA ATP6V1C1 FAM151B CLP1 IVD PALMD MORC2 DBNDD2 CLN5 ADNP FN1 BRD8 ARL4C DST UROD IGFBP1 PTBP2 NTN4 NOP14 CYP21A2 GEMIN5 ZNF629 WHAMM NR3C1 SETD3 G3BP1 NUDT15 THAP5 PYURF MBNL1 B3GNT7 MPI NABP1 HOXD1 TBC1D7 PTPN11 HRH1 SCARB2 BRD4 NT5E BOLA3 MAD2L2 IDE GP1BB GATB PAAF1 EIF4EBP3 TXNL4A ADAMTS15 MIPEP VAMP4 OLFM1 TBC1D5 EEF1AKMT2 HABP4 MRPL13 NARF RFLNB MAK16 ZMIZ1 PHLPP1 GPRC5B PRKAB2 SLCO2B1 SDS ABHD13 TPR AUH MPC2 CIT NMT1 LGALS3 MMP16 DNPEP FBXW2 SRF PHF2 PLPBP MARCHF5 CCL25 ZXDC ZNF655 MCUB ADSL S100A16 METTL5 ECD NTAQ1 COL4A1 CLU NQO1 PLEKHA3 HNRNPUL2 IDI1 PADI2 DNAJC30 ALDH5A1 PURG IL17RC PRKG1
